Paper: PMC5235348
Source: Rummagene, which extracts columns of genes from supplementary tables. Genes are given as human symbols even where the study used another organism, and not in the table's order.

Column: v1.xml-Table_1-Gene
Genes (7): ADCY3, BDNF, FTO, MC4R, NEGR1, TFAP2B, TMEM18
